Paper: PMC11987397
Gene lists read by software from the paper's tables and supplementary files (Rummagene). Names were converted to human gene symbols, whatever the organism studied; row order is not kept.

Column: 12885_2025_14043_MOESM2_ESM.xlsx-Table_S2-Table_S2_Differential_expression_analyses_results_of_the_mRNA_sequencing_in_PanNETs_versus_non-diseased_samples
Genes (1054): SAXO3 SEC16B ZNF540 BRINP1 CELF3 FAM171A2 C3orf52 CNIH2 PLA2G1B GRPR REG1B KNDC1 SYNGR3 ANXA3 TGFA RCAN1 CEP15 ST8SIA3 ABLIM2 HS6ST3 SLC5A9 APH1B IL22RA1 ADGRL1 PCDHB10 SLC39A14 ADAMTS16 CACNA1D UCHL1 PHYHD1 NRXN3 ALB RAB3B KHDRBS2 MECOM VWA5B2 OGDHL AMPH CPA1 SLC22A17 FBXO15 KCTD14 NOVA1 PCDHA12 TCTN1 SV2A AP3B2 CACNA1H PIWIL2 MARCHF10 GPR160 ATP6V0E2 FRMPD3 ITGA6 SPRED3 CNTNAP5 PTPRK MYT1 BLNK USP27X NSG2 COL28A1 ZNF98 C13orf46 ISL1 CLDN18 NCMAP ERICH3 DNAJC6 FABP4 ATP4A LRRC8E ASCL1 SNPH DNAH5 FHIP1A ILDR2 IAPP LRG1 ST18 CACNA2D3 ACY3 CFAP46 SNAP91 VWDE SERPINB1 CFAP300 RAMACL SLC26A9 C6orf141 NLGN1 GRM4 CCDC175 PNMA8C LOC728392 PIGR TGFBR3 EPHB3 FBP1 EVPL MYPN SLC3A1 EML5 DEPDC7 KCNJ6 PRDM16 DOC2B RDH10 FSTL4 PRKCG FBP2 EPS8L1 HAP1 CCDC136 BEX4 NEURL3 SH3GL3 ODAD4 FAM222A SERPINI2 CNNM1 CALY IGSF9 CLDN2 AKAP19 KLK10 GNG2 FAM167A KLHL41 VWA7 SLC4A10 AKR1C1 GRHL2 A4GNT CYB5A ADGRV1 FGFR2 GRTP1 APLN IYD TRIM46 PTGER4 SAMD15 MAP9 C16orf89 SLC41A1 TMEM130 GNMT KLF6 TRIM9 CRMP1 ANKRD22 CACNG4 C14orf132 PCDHB8 YBX3 LRRN4 TC2N CEACAM7 IGF2BP2 LRRC9 IZUMO1 BRD3OS CACNA2D2 FOLR1 BARX2 CCDC68 CA4 A1BG RTBDN POU5F1 GDF10 RASEF ANXA4 PTP4A1 TMEM52 ANKRD62 SYT14 DCDC1 SLC30A2 CDKL2 SUSD4 GNPNAT1 CENPS DDX25 MMP7 REEP6 ARHGDIG B3GNT7 NME5 CHD5 TP53I13 PROSER2 RARRES2 AGR2 VTCN1 GDAP1L1 CGN CROCC2 GPRIN1 GABRB3 SGK1 LHFPL5 AMY2B AMZ1 LCN2 PKP2 ANPEP ESM1 LOC122455342 UNC80 PCDHB7 GAREM1 PCDHGA2 CLDN1 GNB3 VSIG2 REEP2 KLK11 PALM3 ATP13A4 SEMA3B DNAI1 CSDC2 LYPD6B RNASE1 ONECUT1 NALCN GP2 F2RL1 PPP4R4 LRIG1 KIAA0408 ZBTB8B ZNF483 DIRAS2 MEIS3 ARG2 CXCL1 SLC25A15 CELA3B ATG9B SSBP2 TMT1B HMGCLL1 CLPS SYBU TMEM97 TTC8 TCEAL5 MTUS1 SYT7 LCN12 KCNMB2 WDR17 CDCA7 BICDL1 PACSIN3 NIBAN1 ITGB4 NACAD MUCL3 KCNH6 LINGO2 ZNF280B MYBL2 PHLDA2 SCNN1A GNAI1 AGBL4 C1orf115 ERFE NBPF26 NYAP1 ARL14 TLCD3B SH3BP4 TNNT3 CFAP61 PLBD1 PRR29 PROM2 TNNI2 PRR36 ARX CCL28 MUC1 SMAGP SEZ6 LAD1 KCNC3 RPS18 SMIM32 NT5C1A MAPK10 PCDHGB4 KCNA6 TDRD9 ZBED8 MYZAP RHPN2 NR1D1 UGT2B7 CILP FBXO41 OR8D4 RAB9B TJP3 CD24 IL17RE ENPP2 WSCD1 GNAZ CFAP92 MOB1B DDN SERPINB6 NBPF10 ZCCHC18 NAP1L5 TIGD4 SERPINA5 TSPAN6 EEF1A2 KSR2 MEI4 HPCAL4 SLC25A45 ABHD15 ANXA2 C21orf58 PTF1A KCNC2 APOBEC3B MST1R GIPR STXBP5L NBEA ZNF667 PIK3AP1 XBP1 PDZK1IP1 RAB39B SLC35F3 GFI1 SYT17 NFIB ACSL6 REG3A MARCHF4 CYS1 EFR3B FRRS1L KCNK12 TNFAIP8 ZGLP1 PTK6 LGALS2 CTRB1 RUNDC3A RIMS2 KRT18 CBS GGT1 CETN3 CPLX1 AQP5 CHRNA7 WNK3 OVOL1 LRRC49 CLIP3 KCNK5 GABRQ ADH1C MACROD2 EPHA2 DPP6 TMEM63C RGS4 CCDC69 MATN4 KSR1 GADD45G TENM1 MYO7B BSN ACTN2 PPP1R3F SLC17A4 TPD52L1 PRPS2 IGFL2 LGALS4 DPEP1 CAPN12 KRT7 RIMBP2 IGSF11 SNAP25 RNFT2 HCN3 KCNJ5 RGS13 MYLK2 ARFGEF3 AQP1 GPR19 AQP8 ZFHX2 PCDHB1 EPPK1 TMEM151A ERICH5 RGS7BP PRSS8 SLC8A3 JAKMIP2 GATA4 NAT14 TMEM225B CCDC178 PLEKHH3 CHRDL1 TM4SF1 RGS9 LRP2BP FAM240C REG4 ATCAY CAPN6 HLF RBM11 PODXL2 CYFIP2 CNGA1 SV2B PLIN4 ENO2 NYAP2 MT1E CYP46A1 TIMP4 ZNF559-ZNF177 ACTL6B IMPA2 SLC4A4 SEL1L HUNK GRIA3 SERPINA3 ASIC1 IGSF10 CTRC APBB1 REM2 B3GNT4 DZIP3 NRXN1 CFAP53 FRAS1 CDH23 NHSL3 TMEM178B BCL2L14 SLC2A2 LIMCH1 GPR162 GRIK5 CABYR MAPT DEFB1 MPV17L AVPR1B GSTA1 SCN3B ABCC6 GTF2E2 LEFTY1 PROM1 PCSK2 OTOGL ST6GALNAC2 FAM135B RGS7 SPNS2 PCDHB9 DIPK1B CA11 PDIA2 SPAG8 RHPN1 TFPI2 SPTBN4 F11 LGR4 CCDC74B PCDHB6 AMER3 GPHA2 FUT1 MEP1A CYP2E1 PCDHA7 TMEM59L EYA1 UST IGSF3 ASTN1 RND2 TCIM CHRNB2 KCNB1 GFRA3 ADM2 SLC22A31 TUNAR MUC6 BTG2 CHD9NB ACSL5 VANGL1 ABCC8 CCDC78 GPC6 PPP1R1B LRRC23 TTYH1 PCSK1N TLE6 GIPC2 INSM1 RGMA NAA20 AGMAT BCAS4 PI16 PPP1R3E SSTR2 FGF10 SH3GL2 LDLR FLT3 SLC15A1 QDPR KIF3A OAF S100A1 VAMP8 VWA2 XKR7 RGS2 FLRT2 EPN3 STXBP1 RAMP1 FREM2 ALKAL2 RAB3A FUT3 SEPTIN3 TAS2R10 TEX11 PELI3 C10orf71 BLACAT1 FAM81B CASKIN1 GPRASP1 PABPC4 GNG4 NAT16 SPTB UNC13A PRSS3 TTBK1 PPP2R2B CCDC184 HOMER2 CTH MT1F NAP1L2 PRSS2 CA12 HKDC1 MYOM1 REC8 TRAM1L1 CACHD1 AKR7L FNDC11 PLEK2 EGF GJA3 CKB NOL4 PLAAT5 ATP1A3 MAPK8IP2 ATP8A2 ABCC3 UNC79 TMEM132B PTPRN SMOC1 SULT1C2 RHOV FSIP2 PMEPA1 CFTR GRIA2 CAMK2B UMOD GALNT3 IGF2 ADORA1 PLP1 KLK1 NDRG4 SVOP CPA2 ODAD3 NRARP CFAP20DC ANKRD7 BHLHA15 IRX2 NEDD4L MYCL PLA2G4A ESRP2 BICDL2 SEPTIN5 RHOD GMDS KCNJ2 ATF7IP2 CCDC62 SLC2A14 EFCAB8 CPB1 SFRP5 ADAM22 TCEA3 PM20D1 FRAT2 GCOM1 PON3 TST CLCN4 AFF2 IQGAP2 PPP1R1A LYPD6 PLD1 CES3 GABRG2 TRIM50 SCTR SYN1 REG3G SLC4A8 GCAT EFCAB12 CDK5R1 GNAO1 FGL1 PPM1E AMY2A HHEX CELF4 TPM1 VGF ALDH1L1 FAM131C CPNE4 DYNC1I1 CCDC188 DCDC2 AKR7A3 ZNF710 APLP1 PSMD6 SRCIN1 CAPS2 CRIP3 ALDH1L2 CEL SYCN MUC5AC SLC6A17 HCN4 GSTP1 KCNB2 TCEAL2 DPF1 SEMA3E CFAP47 DHCR24 NOVA2 SLC38A5 CDX2 CA2 SDCBP2 IQSEC3 ESYT3 FBXL16 MMP16 LMO3 CACNA1A FMO5 EPHB6 PDZD4 AFAP1L2 TRPV6 RPS6KL1 GGT6 SRRM3 LRRC37A3 EIF4EBP1 TPST2 WNT4 GPR173 GPI MT1H PAQR5 WDR72 MPST SIGLEC11 FGF1 ZNF503 SNCA CLGN PPFIA3 FGF14 TTLL9 LRRC34 GATM CCDC92B SLC7A8 CLDN23 TOB1 AADAC KCNC1 PGCKA1 FXYD6 SLC28A3 SLC6A19 BMP5 PTPRT SCGN PRSS1 SYT4 TRHDE AMBP CLDN10 CDC42EP1 CXCL6 NIM1K PCDHA11 SLC7A14 RTL5 NOSTRIN B4GALNT4 LHFPL4 PLIN5 PNLIP APOD NPAS3 STMND1 GPR158 PPM1N MAB21L2 FUT6 PLEKHS1 KBTBD12 EFNB3 SNTG1 FGFRL1 ATP1A1 PHF21B TMED6 KANK4 PEG3 PIANP LPAR3 STX19 GNAS KIF5C MPP2 GMNN LAMB3 CTRB2 EID2B PAM CLSTN2 RADX SLC12A5 AQP12B LTF RASSF9 CDH4 ANGPTL1 CCDC74A CBFA2T3 EPHX1 SHISA7 KCNH3 TMPRSS2 ITGB6 NR5A2 CDK5R2 NMNAT2 CCKBR CHGB OLFM4 PGGHG NCAM1 OPLAH SNTB1 CPLX2 PCDHGA8 TMEM139 UPK1B RIPPLY2 P2RX6 SACK1B AKAP7 NR0B1 DLG4 DHRS9 INAVA INS LRRTM2 GRB14 NALF1 ASPDH TACSTD2 CELA2A STMN3 HNF4G TMEM232 ADAMTS17 BEX1 SNCB SCN3A GCH1 SCARA5 PCLO MUC15 AJM1 CDH19 SMIM38 ITPRID2 PRIMA1 RAB3C CXCL17 ELF3 SPX PNLIPRP1 LGALS3 VEPH1 NAP1L3 CPE FOXQ1 VSTM2L ST6GALNAC1 PNMA2 ANXA9 ACSS1 ETV1 GALNT6 BRSK1 B3GNT6 C6 C19orf81 AMH DNER ZDHHC22 SOX9 ARHGAP8 FUT2 ART3 CFAP65 SCRT1 FAM107A PAX6 TEAD4 PCSK5 PIWIL4 POU2F3 SLC6A20 ABTB3 MAST1 CPT1C INA RAB36 SGSM1 DOCK3 TFCP2L1 UBE2QL1 PRRT3 BEX2 TMEM145 TOGARAM2 UGT2A3 SLC38A3 FMN2 SLC19A3 MGST1 PNMA8A ADSS1 P2RY2 ASB16 MYO18B PSD MCF2L2 CEP126 CELA2B PNLIPRP2 HCN2 DZANK1 NRG4 RIBC1 DSCAM CARMIL3 ACADL FA2H KCNH5 C6orf132 CHST4 CREB3L1 CHAC1 LRRC4B F7 ZNF365 LMO1 P2RX1 PKHD1 SLC16A5 CACNA1C CELSR3 TCIRG1 CNTN1 GALNT17 TMEM179 CFAP70 VIPR2 ENTPD3 ICA1L SYNM HSD17B2 TMOD1 KCNH2 STX1A MGAM2 NECTIN4 PIPOX TMEM74B HAAO MYORG SLC34A2 PRSS22 SEZ6L BCAT1 LY6H ADIPOQ SLC52A3 ABCA2 AMY1B ERP27 KLF15 IGFL4 PGC ASIC3 CITED4 RBPJL SERPINA4 CHGA AJUBA SDC4 GPT2 PCDHA8 CPA4 BCL2L15 DUSP26 TMEM63A SYT5 EEF1B2 LRRIQ1 FUT9 KIF5A SH3RF2 RTN1 CELF5 MAP6 ERBB2 F3 SLC39A5 KLHL3 PLPP2 RPL29 WDR54 SLC43A1 CFAP157 RBP1 NFASC CUZD1 KCNQ4 PCP4 GSTA2 PACSIN2 DMRTA1 RRBP1 SYP S100A14 PLLP ELOVL4 TMCC2 RETSAT CES4A MED12L FAM227A KLHDC7A PKIA MAGI2 ELFN2 SYT8 KLF5 CRP EDN1 PCDHAC2 FBLL1 RTN4RL1 CDH10 CHRM3 DIRAS1 KCNJ15 PCDHAC1 GPRC5B SCG3 GPR135 KCNQ1 NANOS1 ACSM3 PHGDH REG1A ITGA2B ADGRG6 QPRT DLGAP3 MT1G KRT8 TMEM61

Column: 12885_2025_14043_MOESM2_ESM.xlsx-Table_S2-Unnamed_1
Genes (1046): MYBL2 CITED4 PRSS1 GPRC5B ELOVL4 FAM227A ABCC3 GPT2 TLE6 FRAS1 PRR36 GGT6 RHOV TNFAIP8 XKR7 SNCA REEP2 SHISA7 CCDC92B BRD3OS ADORA1 FOXQ1 F2RL1 ALB FLT3 CLDN2 ITGA6 NANOS1 IQGAP2 IGFL2 DNAH5 F7 CPT1C PHGDH C6orf132 TACSTD2 SACK1B ZNF365 ERBB2 TMED6 AMER3 RAB39B C14orf132 PMEPA1 EML5 ERICH3 SLC26A9 SLC2A14 ATP13A4 GADD45G SNTG1 LRRN4 LMO1 GNAZ TOGARAM2 ARHGAP8 PLBD1 SLC16A5 PODXL2 MED12L AFF2 CA11 ONECUT1 AMY2A PLEKHH3 PCDHA11 CSDC2 BICDL2 KRT7 CHRDL1 NBEA MECOM PNLIPRP2 NRXN3 GPR160 CBFA2T3 CACNA1A STXBP1 SCGN CEP126 PACSIN3 PELI3 BRSK1 STX1A VWA7 GATM PDIA2 AMPH SCTR RGS4 CCDC184 TM4SF1 CAPN12 GRIA2 IQSEC3 NR5A2 P2RY2 ABLIM2 TTYH1 GPR162 PNLIPRP1 SLC6A19 CACNA2D2 CREB3L1 GPR135 SMAGP GIPR ATP4A ST8SIA3 AQP5 PRSS2 PTPRK TC2N GMDS ZBTB8B PALM3 NCAM1 PPP1R3E TENM1 DZIP3 CFAP70 RIMS2 CELA2A OAF SRCIN1 UCHL1 AFAP1L2 TJP3 PABPC4 MYO7B CABYR TPM1 SH3RF2 TMEM225B PAM ABHD15 CFAP47 ITGB4 CXCL1 SNTB1 MT1F LRG1 KCNMB2 PLIN5 NRG4 MAPK10 CNTNAP5 TMEM59L BHLHA15 SIGLEC11 TAS2R10 CA12 CFAP46 LRP2BP TRAM1L1 APBB1 ERICH5 GSTA2 HCN3 PCDHA12 SLC4A10 GTF2E2 CTRB2 FLRT2 NYAP2 SCN3B PTPRT AMH NBPF26 PROM1 DHRS9 PAX6 MYO18B PCDHGB4 GJA3 FGFR2 MACROD2 QDPR ZDHHC22 BARX2 PCSK1N KCNK12 VGF REG1A ZNF483 CNTN1 TMEM52 IGSF3 SULT1C2 BLACAT1 KLHDC7A EPN3 SLC5A9 CDK5R1 PPP4R4 TRHDE CELF3 FRAT2 FGL1 KCNJ5 CCDC62 PCSK2 WDR54 F11 RGMA CFAP53 RADX NBPF10 AGR2 CPB1 GP2 CENPS HUNK LHFPL4 MTUS1 HCN4 ZNF503 ARX CASKIN1 C6orf141 TDRD9 PCDHAC2 RNFT2 ART3 FGFRL1 NAT16 ARHGDIG GFRA3 CBS TTBK1 RAB3B ZNF98 SCNN1A CCKBR CCDC74B VSIG2 KCNJ6 HNF4G EIF4EBP1 LRIG1 RAB3C FAM171A2 TMEM63C ETV1 CCDC69 IL22RA1 APOD LRRC37A3 ATG9B P2RX1 DYNC1I1 NAP1L5 PNMA8A IGSF10 AKAP7 CEL RDH10 OVOL1 F3 KRT8 TMEM132B TMEM145 HCN2 SLC3A1 PLLP MT1G CYS1 PLAAT5 TGFA ADH1C CCDC68 ATCAY B4GALNT4 RASEF AGBL4 PGC REM2 CFTR SVOP FAM222A ERP27 ATP6V0E2 SLC39A5 INSM1 B3GNT7 SYT7 GNG2 KLHL41 CLDN18 BEX1 TMEM151A FSIP2 CTRC CCDC175 NCMAP EPHA2 CPLX1 KIF5C NAT14 DOCK3 NRXN1 MYZAP REG4 CDH10 ITGA2B RPSA2 AKR1C1 PRPS2 ACTL6B GNAS KCNJ15 STXBP5L TRIM50 EPHB6 UPK1B RBM11 SUSD4 TNNI2 QPRT SLC38A5 RUNDC3A RHPN1 LTF KCNA6 SLC38A3 CLCN4 INA NACAD RARRES2 NIM1K PCDHB10 OTOGL ARG2 REG1B IGFL4 BCAT1 CETN3 BTG2 CRMP1 OPLAH CPA4 NOSTRIN LYPD6B HMGCLL1 CDH19 DIPK1B PRSS8 NECTIN4 ZGLP1 ADGRG6 RTN4RL1 NME5 CA4 ICA1L FHIP1A GCOM1 GDF10 FUT2 PLEKHS1 GALNT13 TMT1B FABP4 EPPK1 PCP4 GPC6 PROSER2 SMIM32 PPM1N ADAM22 CUZD1 SYT4 KCNK5 LGR4 SH3GL2 SOX9 AMY1B IYD SYNM GNAI1 KNDC1 NFIB PSMD6 RPS18 KCTD14 A1BG IGSF11 TEAD4 TCTN1 COL28A1 KCNC2 NR0B1 SLC15A1 GCAT PDZK1IP1 LCN12 ADSS1 DUSP26 TMPRSS2 PIWIL2 SYT5 PAQR5 FBP1 ABTB3 ASIC1 TCEA3 CPA2 CDC42EP1 SNAP25 PLD1 CCDC78 DIRAS1 YBX3 GSTP1 KCNH2 PCDHB9 SLC28A3 TLCD3B ST6GALNAC1 RBP1 TRPV6 WDR72 CYB5A SPRED3 P2RX6 KLF15 STMND1 KCNJ2 SLC43A1 C16orf89 TIGD4 TMCC2 FGF14 KIAA0408 FAM135B DHCR24 PKIA FRMPD3 DIRAS2 CYFIP2 SLC6A20 SSBP2 VSTM2L SFRP5 ACSL6 MUCL3 NYAP1 RAB3A CHD5 TRIM9 ACSS1 USP27X ST6GALNAC2 MOB1B ALKAL2 DCDC1 STX19 LRRC23 IMPA2 ADAMTS17 TMEM232 MAST1 EVPL ACSM3 LIMCH1 ZNF540 LGALS4 IRX2 NOVA1 CACNA1D LAMB3 ACTN2 MUC15 JAKMIP2 KLK10 LRRC4B SLC25A15 MEI4 ADIPOQ POU5F1 ATP1A1 CEACAM7 ANXA3 BEX4 SPNS2 PRRT3 MST1R PGCKA1 INAVA MYT1 EEF1A2 RIPPLY2 FUT9 ZNF710 POU2F3 EPHB3 PKHD1 PIGR ASTN1 APOBEC3B ANKRD62 MPV17L ENTPD3 CHAC1 PIPOX CES4A FBLL1 AJUBA BMP5 UBE2QL1 LRRC9 ODAD3 SYT14 CXCL17 FAM81B WNT4 KBTBD12 CES3 RPS6KL1 NEURL3 PLA2G1B CLGN APLN BCL2L14 CDH4 SSTR2 GCH1 PPM1E ENO2 SPAG8 MCF2L2 BICDL1 ADGRL1 RGS7 INS CNIH2 SCG3 CACNG4 ATP8A2 PSD GPI APH1B RND2 SAMD15 SRRM3 ERFE CCDC188 EYA1 SLC4A8 DOC2B LCN2 UMOD NALF1 CLDN10 CLDN1 PHYHD1 CTH DMRTA1 KCNB1 CTRB1 TMEM179 TMEM74B ANGPTL1 APLP1 EGF CDH23 B3GNT6 PKP2 TP53I13 GALNT6 DPF1 KCNH5 ALDH1L1 RRBP1 CRP HAAO DNAI1 RAB9B LYPD6 PRKCG RIMBP2 VWA5B2 RIBC1 CHST4 RBPJL STMN3 IGSF9 REC8 TCEAL2 PDZD4 SPX SYCN KIF5A KLHL3 CFAP61 GMNN CNNM1 ABCC6 SLC39A14 PRIMA1 PCDHGA8 PTK6 VTCN1 PCDHB6 ANXA4 NAP1L3 PCSK5 MAPK8IP2 PNMA2 KCNC3 TMEM139 ANXA9 LRRC49 SV2A GPRASP1 PCDHB8 TTC8 ANKRD22 TMEM61 MGST1 NPAS3 C1orf115 ACY3 HKDC1 SEZ6 AKR7L RNASE1 C21orf58 PCLO PTGER4 BSN CYP2E1 SLC6A17 ASCL1 RHPN2 DDX25 TMOD1 CFAP65 SYBU FNDC11 KHDRBS2 PIANP CELA2B ESM1 CACHD1 SLC2A2 MYPN ESRP2 S100A14 CHRNA7 FA2H GNAO1 TMEM178B SERPINI2 CARMIL3 CD24 GPR19 FBXO15 CEP15 GNPNAT1 ABCC8 AMZ1 SH3BP4 PLA2G4A NOVA2 NDRG4 GPR158 EPHX1 FAM107A CACNA1H TNNT3 PRSS22 GRM4 MPST CROCC2 GRPR HOMER2 NT5C1A ITGB6 OLFM4 EPS8L1 TMEM130 UGT2B7 TFCP2L1 LRRC34 SCN3A MUC5AC UNC13A DLGAP3 EDN1 FMO5 PHLDA2 SLC25A45 IGF2 NALCN MYORG PTF1A NSG2 DLG4 MYLK2 ELF3 GRB14 ASPDH MT1H RGS7BP WNK3 SNPH RASSF9 SLC4A4 CDX2 SCARA5 CAPN6 BCL2L15 CGN KANK4 ZNF667 CILP PPP1R3F PTPRN CAPS2 SGSM1 CCDC136 PPP1R1B ARFGEF3 DPEP1 GNG4 ATP1A3 VWA2 MUC1 SLC34A2 DNER LMO3 MATN4 ACADL CHGA PHF21B A4GNT FUT6 AGMAT PLP1 PRDM16 SNCB AKR7A3 S100A1 SERPINB6 GABRQ NEDD4L FUT3 NMNAT2 MUC6 NR1D1 PCDHB7 LDLR DCDC2 GRIK5 SEL1L TEX11 LGALS2 CELF5 C10orf71 SLC22A17 PPP1R1A SERPINA3 PLIN4 DDN MAB21L2 LHFPL5 SLC7A14 AVPR1B CELF4 SEMA3E AP3B2 CHGB KLK11 CDK5R2 GSTA1 KCNH3 CFAP300 SDC4 MAP6 ANPEP CHRNB2 LEFTY1 C13orf46 KSR2 CRIP3 FBP2 TCIM CAMK2B KCNQ4 ZFHX2 SLC35F3 ESYT3 SYT8 HSD17B2 XBP1 PON3 LINGO2 FBXO41 DSCAM C6 RGS13 C19orf81 LPAR3 VAMP8 REG3A SGK1 ZBED8 SLC41A1 LAD1 CPE TCEAL5 MYCL ADAMTS16 BCAS4 SLC52A3 PRR29 MYOM1 GAREM1 FXYD6 PIWIL4 IGF2BP2 SERPINB1 MAP9 TTLL9 CLSTN2 KCNH6 MEP1A PROM2 VIPR2 CDCA7 AQP8 ST18 MPP2 ELFN2 ACSL5 TSPAN6 SEMA3B ASIC3 CLPS KCNQ1 ITPRID2 LY6H KCNC1 NAA20 BLNK AQP12B EFCAB12 PRSS3 PGGHG VANGL1 NHSL3 SYNGR3 DNAJC6 RCAN1 BEX2 CXCL6 GNB3 LGALS3 AMBP PI16 CCDC178 SEZ6L ASB16 MAGI2 LRRC8E FGF10 WDR17 SH3GL3 DPP6 PNMA8C ODAD4 TUNAR TMEM63A PPFIA3 REEP6 CACNA1C KSR1 ANXA2 TGFBR3 MAPT PCDHAC1 HS6ST3 VWDE RTL5 HPCAL4 CCDC74A CA2 ENPP2 VEPH1 SLC19A3 HLF PPP2R2B UNC79 UST GIPC2 MMP16 GDAP1L1 GALNT17 PM20D1 AADAC TFPI2 KLK1 DZANK1 FSTL4 NLGN1 SERPINA5 C3orf52 SV2B TIMP4 SLC12A5 RGS2 NRARP CACNA2D3 SMOC1 SYN1 SPTB DEPDC7 KLF6 LRRIQ1 PCDHGA2 ABCA2 PLEK2 ALDH1L2 OR8D4 SLC17A4 CELSR3 IZUMO1 CPLX2 TMEM97 TOB1 EID2B TPD52L1 RPL29 FRRS1L ISL1 AKAP19 SDCBP2 GFI1 CPNE4 RHOD CLIP3 TCIRG1 CDKL2 RTBDN GABRB3 B3GNT4 FAM167A ZCCHC18 AQP1 TRIM46 GNMT KLF5 REG3G PCDHA8 ZNF559-ZNF177 HAP1 SEC16B PACSIN2 KRT18 ADGRV1 FMN2 FREM2 RAMACL EEF1B2 MT1E PCDHA7 PCDHB1 FBXL16 CELA3B FGF1 RTN1 GPR173 CKB IL17RE CHRM3 HHEX CNGA1 RAB36 LRRTM2 SYT17 CFAP20DC RGS9 NOL4 SCRT1 TST RAMP1 ARL14 SPTBN4 KIF3A CCL28 NIBAN1 DEFB1 GALNT3 BRINP1 AJM1 GPRIN1 FOLR1 UGT2A3 CYP46A1 FUT1 SYP GRIA3 RETSAT ADM2 SLC22A31 CFAP157 EFCAB8 SLC30A2 MMP7 PEG3 GPHA2 CPA1 NFASC EFR3B PIK3AP1 CFAP92 UNC80 GGT1 EFNB3 ZNF280B MGAM2 AMY2B PLPP2 GABRG2 TPST2 GATA4 KCNB2 GRHL2 CALY ANKRD7 SNAP91 SLC7A8 NAP1L2 SERPINA4 FAM131C ATF7IP2 SLC8A3 GRTP1 PTP4A1 IAPP MEIS3 ILDR2 CLDN23 OGDHL PNLIP WSCD1

Column: 12885_2025_14043_MOESM2_ESM.xlsx-Table_S6-Unnamed_2
Genes (89): CENPS BICDL2 IGF2BP2 HPCAL4 SLC39A14 LRIG1 ENTPD3 ACSS1 STX1A MAGI2 VIPR2 TSPAN6 RTN1 CCDC68 TOB1 NPAS3 KLF6 TMEM97 ABTB3 LRRC34 CLDN2 PCSK5 IGSF3 BCAT1 GNG2 MPST PTP4A1 FLRT2 PMEPA1 PPM1E CNGA1 MPV17L ATCAY FAM135B CLDN1 CTH DOCK3 KANK4 AFF2 SEMA3E ADAM22 NLGN1 ARL14 ACSL6 PKHD1 TC2N KCNJ6 GPR19 CNTN1 BCL2L15 ST8SIA3 CXCL6 BTG2 KIAA0408 AKAP19 GPI FUT9 RDH10 NFIB HS6ST3 SLC25A15 SNCA MMP16 SCARA5 LYPD6 GALNT3 PACSIN2 REG3G KCNH5 TM4SF1 F2RL1 GALNT17 RIMS2 USP27X NALCN SOX9 LRRC8E PKP2 NAP1L2 SLC6A20 C1orf115 SLC4A8 HLF TGFA UNC80 SYNM CDH23 PRIMA1 NCAM1
